Source: Rummagene, which extracts columns of genes from supplementary tables. Genes are given as human symbols even where the study used another organism, and not in the table's order.

Genes (24): MAP3K4, TRAK2, TCF7L2, NOL4L, FLACC1, GRM5, TM9SF4, POFUT1, IRF4, FGFR2, SLC22A2, NOX4, DEF8, TCERG1L, LPA, PLAGL2, TYR, CASP8, KIF3B, PLG, RCC2, TOX3, ASXL1, SLC22A3
Column: 42003_2019_290_MOESM13_ESM.xlsx-5e-8_geneprioritization-Ensembl_gene_ID; 42003_2019_290_MOESM13_ESM.xlsx-5e-8_geneprioritization-Gene_symbol
Caption: then a larger set of 135 independent SNPs with p ≤ 10−5 (Supplementary Data **11**)  Supplementary Data 11

Genes (172): GARS1, PLAGL2, ASIP, NUP35, NCOA6, NQO1, NPAS3, ZW10, PAPLN, STN1, SEMA6D, NDUFA12, PLA2G6, GOLPH3L, FLACC1, SLC22A3, MOBP, RNF112, ERBB2, ORC3, NOL4L, C12orf60, PITPNC1, MEF2C, RALY, BCL11A, SLC16A7, SMIM8, COL4A1, ADAMTSL4, TRAK2, MACF1, HTR1E, CBX7, PRMT6, TOX3, C20orf144, BRINP1, TMEM192, PDZRN4, ENSA, TCERG1L, DYNLRB1, TRPC4AP, CDH13, CTSS, BAIAP2L2, PSEN1, GSS, POFUT1, AKIRIN2, RBM25, NECAB3, GRB7, TM9SF4, WWP2, NOX4, MAP1LC3A, SKIDA1, NBEA, SNTA1, PBX1, NR2C1, ITCH, WBP11, VEZT, CNTN1, MLLT10, SORCS2, MAP3K4, EIF2S2, DCAF4, MYLIP, KRT72, RCC2, CHMP4B, CUL9, KRT71, PTK7, MCL1, MKRN1, PEPD, HORMAD1, TYR, H2AJ, ZBTB10, GGCT, IKZF3, MAGI1, LPA, FRMD3, CALM3, NKAIN2, ZNF341, WNT2, PSMD12, TP53INP2, AHCY, GSDMB, BMP8A, HSD17B12, SLC22A2, MYH7B, ART4, ZNF331, ACOXL, TMEM106C, RGL1, IGF2BP2, ADCY5, RARS2, DEF8, ASXL1, ZNF292, POU2F3, SMCO3, LRCH1, ZPBP2, PIGU, TCF7L2, CGA, MAFF, DEPDC1, HHEX, ZFYVE1, CACNA1D, GRM5, ZBTB46, ARPP21, NRIP1, DNAJC1, SLC38A11, RRAGA, KIF11, CBFA2T2, SAXO1, ACSS2, SMAD3, COX18, SH3PXD2A, CASP8, KRT73, IL1RAP, IRF4, KRT74, DPF3, PRR5L, BCL2L11, ADAMTS5, NFAT5, IDE, KIF3B, ATF7IP2, GGT7, VDR, PLG, PXMP4, NOD1, FGD6, SRF, MIEN1, TERT, TMPRSS5, TMEM184C, C6orf163, SALL3, FGFR2, TGM3, NANOS3, HAUS6, SLC25A38, E2F1
Column: 42003_2019_290_MOESM13_ESM.xlsx-1e-5_geneprioritization-Ensembl_gene_ID
Caption: then a larger set of 135 independent SNPs with p ≤ 10−5 (Supplementary Data **11**)  Supplementary Data 11

Genes (172): ENSA, DEPDC1, CHMP4B, PBX1, EIF2S2, ASIP, TERT, NRIP1, WWP2, MAP1LC3A, RNF112, ACTL10, NANOS3, CBX7, NOX4, MAFF, IGF2BP2, NCOA6, NFAT5, VEZT, MLLT10, CBFA2T2, MAGI1, NBEA, ZFYVE1, C12orf60, PEPD, AHCY, GSS, CUL9, MACF1, RGL1, ADCY5, NDUFA12, SLC38A11, PLA2G6, MOBP, BCL11A, MCL1, WBP11, HORMAD1, SKIDA1, IDE, SRF, CASP8, MIEN1, FRMD3, PLAGL2, MEF2C, RCC2, ZNF331, FGD6, GSDMB, SMIM8, TOX3, GOLPH3L, NUP35, ADAMTSL4, MKRN1, FLACC1, SMCO3, ITCH, SLC25A38, STN1, SNTA1, CFAP206, ACSS2, DNAJC1, E2F1, KIF3B, NOL4L, MYH7B, ERBB2, TMEM106C, TCERG1L, DYNLRB1, TP53INP2, ZBTB46, PDZRN4, LPA, SALL3, KRT71, TCF7L2, ORC3, TMEM184C, HSD17B12, PLG, DEF8, GGT7, DPF3, TRAK2, TYR, DCAF4, COL4A1, ART4, ZW10, ADAMTS5, ACOXL, KRT74, PRR5L, ASXL1, TM9SF4, POU2F3, PSEN1, WNT2, MYLIP, SEMA6D, PAPLN, TMPRSS5, RALY, AKIRIN2, FGFR2, IRF4, H2AJ, CNTN1, PRMT6, SH3PXD2A, CTSS, KRT72, POFUT1, BCL2L11, NPAS3, SLC22A3, HAUS6, GRM5, RRAGA, NECAB3, TGM3, IKZF3, PTK7, KIF11, BAIAP2L2, TRPC4AP, TMEM192, RARS2, ARPP21, PIGU, GGCT, CGA, PITPNC1, VDR, NKAIN2, NQO1, SLC22A2, CALM3, SAXO1, ZNF292, PXMP4, ZPBP2, GRB7, PSMD12, ATF7IP2, COX18, SMAD3, LRCH1, SLC16A7, BMP8A, ZBTB10, C6orf163, KRT73, NR2C1, ZNF341, C20orf144, CACNA1D, IL1RAP, HHEX, RBM25, CDH13, SORCS2, HTR1E, NOD1, MAP3K4
Column: 42003_2019_290_MOESM13_ESM.xlsx-1e-5_geneprioritization-Gene_symbol
Caption: then a larger set of 135 independent SNPs with p ≤ 10−5 (Supplementary Data **11**)  Supplementary Data 11

Genes (27): ZNF276, SLC22A3, CASP8, TYR, HLA-DQB1, MC1R, LPA, PADI6, VPS9D1, TCF7L2, RCC2, FLACC1, SPATA2L, DPEP1, FGFR2, DEF8, CDK10, CHMP1A, IRF4, SPATA33, HLA-DQA1, NOX4, FANCA, GRM5, DBNDD1, TUBB3, SPIRE2
Column: 42003_2019_290_MOESM12_ESM.xlsx-Sheet1-SYMBOL
Caption: analysis. The results of the variant effect predictor31 annotation are presented in Supplementary Data **10**  Supplementary Data 10

Genes (26): FLACC1, TCF7L2, TUBB3, SPATA33, TYR, DBNDD1, VPS9D1, CASP8, LPA, SLC22A3, IRF4, FANCA, GRM5, NOX4, HLA-DQB1, SPIRE2, SPATA2L, DEF8, HLA-DQA1, CHMP1A, RCC2, MC1R, FGFR2, ZNF276, CDK10, DPEP1
Column: 42003_2019_290_MOESM12_ESM.xlsx-Sheet1-Gene
Caption: analysis. The results of the variant effect predictor31 annotation are presented in Supplementary Data **10**  Supplementary Data 10

Genes (29): KCNQ4, COL5A1, LMO4, GRIA1, COL6A3, RGS7, ST3GAL3, FOXO3, HIP1, ATG4C, VWA5A, SUCLA2, IL6, GRIK2, BIN2, GRAMD1B, ABO, ATCAY, EBF1, ORC5, MECOM, GRIN2B, CADM2, ADGRL4, SMARCA2, LPA, HECW2, OTOL1, NETO1
Column: 42003_2019_290_MOESM17_ESM.xlsx-Sheet1-Unnamed_3
Caption: longevity7,8,12,13,43, and disease-free survival11 are also associated with healthspan in our data (Supplementary Data **15**)  Supplementary Data 15

Genes (46): FLACC1, GRM5, MAP1LC3A, C20orf144, E2F1, UQCC1, MYH7B, TYR, ITCH, PXMP4, NOX4, PIGU, FOXP1, NCOA6, MMP24OS, STMN3, NANOS3, EDEM2, TRPC4AP, IRF4, AHCY, CEP43, DYNLRB1, CDK5RAP1, GSS, ASIP, TERT, RALY, DEF8, SNTA1, RNASET2, TGM3, ZNF341, ACSS2, CBFA2T2, EIF2S2, NECAB3, RHOU, GGT7, TP53INP2, CASP8, PROCR, MMP24, RCC2, TOX3, SACK1C
Column: 42003_2019_290_MOESM14_ESM.xlsx-5e-8_geneprioritization-Ensembl_gene_ID
Caption: most significant–for SNP selection threshold of 10−5 at FDR < 0.2, see Supplementary Data **12**  Supplementary Data 12

Genes (46): PIGU, ACSS2, GRM5, RCC2, NOX4, MMP24, TP53INP2, PROCR, NCOA6, NANOS3, TYR, ITCH, ACTL10, FLACC1, MAP1LC3A, ASIP, AHCY, TRPC4AP, DYNLRB1, C20orf144, CASP8, UQCC1, CBFA2T2, GGT7, EDEM2, RALY, RNASET2, PXMP4, SACK1C, ZNF341, SNTA1, GSS, TGM3, CDK5RAP1, STMN3, FOXP1, E2F1, RHOU, TOX3, DEF8, MYH7B, IRF4, CEP43, TERT, NECAB3, EIF2S2
Column: 42003_2019_290_MOESM14_ESM.xlsx-5e-8_geneprioritization-Gene_symbol
Caption: most significant–for SNP selection threshold of 10−5 at FDR < 0.2, see Supplementary Data **12**  Supplementary Data 12

Genes (130): NOD1, CRYBA4, PXMP4, GRM5, GSS, LPP, RBM4, MAP1LC3A, CBFA2T2, PIGU, CCDC87, LRCH1, RGS22, STIM2, ATF7IP2, KRT6A, ACOXL, TRPC4AP, GC, GRID2, FZD6, DYNLRB1, ZBTB10, CHST1, ESR1, DCAF13, CRYBB1, CEP43, UQCC1, RAD51B, PRL, PLXDC2, CASP8, TNS3, NEK10, FAF1, TERT, CDK5RAP1, MRPL11, IRF4, PELI3, NANOS3, PEPD, GGCT, RBFOX1, SLC47A2, GGT7, GARS1, BCAS4, CLK4, TET2, DNAJC13, NECTIN1, FLACC1, ITCH, C20orf144, KRT75, BAALC, MYH7B, NECAB3, POT1, NPAS4, DEF8, ACSS2, MEAK7, PPA2, KRT5, RBM4B, SLC25A32, ZNF341, SMC2, BCL2L11, RBM14, SYCP2L, CYRIA, ARK2N, STMN3, ASIP, MALRD1, TMTC2, C9orf85, CTHRC1, UBA5, KCNH8, NOX4, TYR, COL23A1, RBM19, CCS, PEBP4, TP53INP2, SPTBN2, RALY, MMP24, MTUS1, ALDH3A2, MTAP, ZDHHC24, PRMT6, SLC4A7, NCOA6, E2F1, ABHD17B, PDGFRL, STK25, RHOU, CTSF, PROCR, RCC2, EDEM2, DPP3, SNTA1, TOX3, PRAMEF12, CEMIP2, CDKN2B, TMEM14B, CCND1, MMP24OS, TGM3, ACTN3, SACK1C, AHCY, BACH2, NPHP3, EIF2S2, KRT6B, FOXP1, SPIDR, RNASET2
Column: 42003_2019_290_MOESM14_ESM.xlsx-1e-5_geneprioritization-Ensembl_gene_ID
Caption: most significant–for SNP selection threshold of 10−5 at FDR < 0.2, see Supplementary Data **12**  Supplementary Data 12

Genes (129): ARK2N, ESR1, TYR, FAF1, DPP3, GGCT, BCL2L11, ALDH3A2, CEMIP2, ASIP, CTHRC1, DCAF13, TP53INP2, ZDHHC24, MTAP, MEAK7, SLC4A7, DEF8, NOX4, COL23A1, EDEM2, PELI3, TMEM14B, TRPC4AP, CCDC87, KRT5, C9orf85, RNASET2, BCAS4, PDGFRL, TERT, SACK1C, BAALC, RBM19, CDK5RAP1, RCC2, NEK10, PEBP4, RBM4, RGS22, TET2, NANOS3, ATF7IP2, SNTA1, AHCY, CASP8, SYCP2L, PRAMEF12, FLACC1, PRL, NECTIN1, CTSF, NECAB3, CHST1, RALY, GGT7, TMTC2, MAP1LC3A, EIF2S2, KCNH8, TNS3, STIM2, CLK4, MRPL11, TGM3, ACTN3, ITCH, PRMT6, E2F1, ACSS2, CCND1, ZBTB10, UBA5, UQCC1, DYNLRB1, STMN3, SMC2, MTUS1, TOX3, PXMP4, POT1, BACH2, CDKN2B, NPHP3, NOD1, GC, RAD51B, FZD6, SLC25A32, SPTBN2, NCOA6, RBM14, CEP43, CRYBA4, SPIDR, ABHD17B, MYH7B, ZNF341, ACOXL, IRF4, KRT6B, C20orf144, PPA2, KRT6A, KRT75, MALRD1, MMP24, CRYBB1, GSS, PROCR, PLXDC2, GRID2, FOXP1, PIGU, LRCH1, CBFA2T2, PEPD, RBM4B, LPP, CCS, SLC47A2, STK25, RHOU, CYRIA, ACTL10, GRM5, NPAS4, DNAJC13, RBFOX1
Column: 42003_2019_290_MOESM14_ESM.xlsx-1e-5_geneprioritization-Gene_symbol
Caption: most significant–for SNP selection threshold of 10−5 at FDR < 0.2, see Supplementary Data **12**  Supplementary Data 12

Genes (9): LPA, TYR, IRF4, FLACC1, MC1R, TCF7L2, NOL4L, FGFR2, HLA-DQB1
Column: 42003_2019_290_MOESM9_ESM.xlsx-Sheet1-Unnamed_8
Caption: diabetes, MI, stroke, COPD, dementia or death, on the other hand (see Supplementary Data **7**)  Supplementary Data 7

Genes (43): PCCB, ASXL1, MEF2C, CDC123, PHETA1, POFUT1, NCK1, GPSM1, LPA, TCF7L2, BRAP, UNC5C, NAA25, ERP29, TMEM116, CARD9, SH2B3, PTPN22, MAPKAPK5, CDKAL1, PHTF1, IL20RB, RPGRIP1L, CUX2, TRAFD1, LINGO2, NOL4L, PLAGL2, ALDH2, RSBN1, SLC35G2, KIF3B, PLG, ST6GALNAC1, CCND2, ACAD10, TM9SF4, TMEM184A, TMEM132E, STAG1, MAGI3, HECTD4, ATXN2
Column: 42003_2019_290_MOESM15_ESM.xlsx-5e-8_geneprioritization-Ensembl_gene_ID; 42003_2019_290_MOESM15_ESM.xlsx-5e-8_geneprioritization-Gene_symbol
Caption: the 14 “top” SNPs from Supplementary Data 5, and then a larger set of **13**  Supplementary Data 13

Genes (315): HCRT, MAGI3, SETD9, AGBL2, ARV1, MMP17, MAP7D1, GHDC, RBM39, KIF3B, ZNF831, ZC3H4, SLC71A2, TMPO, HCFC2, SYT14, RANBP3L, CHRM3, SPINK5, MADD, CAPZB, TXNRD1, TAOK1, TMEM184A, C11orf58, PHETA1, HS3ST4, FURIN, SUGT1, ADCY5, ZNF521, TFAP2D, ASXL1, SLC13A1, GPC5, BCL2, TTC28, PHTF1, PPARGC1B, IL20RB, LRP4, TMCO5A, CARD9, CHEK2, PCSK9, MKRN1, FBXL13, CDKN2B, NAPEPLD, PLPP3, ARID4A, NAA25, ANKRD7, MNMIP1, KCNS3, NFIA, S1PR1, RAPSN, PNPT1, NOL4L, FTCDNL1, KBTBD4, RPGRIP1L, VOPP1, GPN1, MINAR1, USH2A, GEM, NUP160, SUCNR1, MYOM2, NOTCH2, ST6GALNAC1, DGKB, RGS12, RSBN1, PADI1, HMG20A, RAB1A, MEF2C, PCCB, PACSIN3, ARHGEF4, C1QTNF4, UBE2Z, TTLL6, HSPA12A, DDB2, AADAC, PARG, TFAP2B, GIP, GRAP2, ARMC10, CDC123, SPDL1, DHX58, CSTPP1, CNTNAP5, KAT2A, TCF7L2, TBC1D8, ADGRB2, CD4, TMEM87B, CCNE2, MOGAT2, NFS1, SH2B3, MAML3, UBAC2, DMTN, CDKAL1, C10orf53, FES, C12orf43, PTPN22, PMPCB, METTL15, EYS, OGDHL, ADH1B, ACAD10, FNDC3B, KCNK2, AMOTL1, ZFP64, LRRC4C, PTPRJ, UTRN, CEP68, PSMC3, SPI1, ERCC4, ACTR10, MTCH2, CHL1, TRIB2, LPL, SNF8, GLRX5, EPB41L1, HIBADH, AFF3, TTLL5, ATXN2, TAX1BP1, RREB1, AOPEP, TP53INP1, CKAP5, LINGO2, STAG1, TMTC1, TGFB2, RAB5C, CUX2, ANKS1B, ROMO1, FNBP4, HECTD4, CFAP36, FNDC10, ASCC3, POFUT1, OR1F1, NFYB, PLEKHA7, THRAP3, SEMA5A, TMEM132E, PTGFR, CERS4, NDUFAF6, MTNR1B, ARFGAP2, ARPP21, PITPNM3, MBNL1, SAMD8, PRR5L, CNBD2, CCDC90B, LPA, STAT3, SNX3, ACP2, MIER3, UNC5C, KLF15, CHAT, FBP1, SALL3, SLC35G2, PTPMT1, RBM12, ZNF200, STK40, SOX6, EPHA5, ABL1, ATIC, ALDH2, MIB2, MAPKAPK5, PRKD1, LRRC2, STAT5A, WFS1, PIK3C3, OR51E1, PRMT6, TEX29, SPINK13, AFG1L, KIF11, FAM185A, SCAND1, FBP2, TMEM18, TGFB3, BRAP, IFNAR1, CNOT11, CELSR2, GPR183, KCNV1, SPTLC3, MAD2L1, HHEX, KAT6B, PHACTR1, DNAJC2, MAD1L1, OSTM1, IDE, SLC38A11, ENTHD1, CALM3, KCTD3, PTPRD, HELZ, GPSM1, LRRC17, PSMA3, PLG, SPINK6, PHF20, IFT43, SACK1F, NDUFS3, TMEM116, RNF149, CBX7, ZMIZ1, CCND2, JAZF1, HIVEP2, NR1H3, NR2E1, PNLIPRP1, SLC30A8, ZNRF3, EVA1B, DUOX1, TMBIM4, CNTN4, AHR, CREG2, STMN3, DPYD, CCDC117, HSCB, C8orf48, COL16A1, TMPRSS3, TNRC6B, ATP5MC1, SLC39A13, MC4R, PEAK1, ADAM30, MYBPC3, DOCK2, UBE3C, DLG2, TSPAN9, NCK1, CELF1, NEGR1, HNF1A, TM9SF4, PI16, PLAGL2, ACVR2A, INTS8, DMRTA1, MAP3K1, RAB15, STAT5B, ERP29, PRRC2C, PDE4B, TRAFD1, OASL, ARMH4, TAS2R16, CALCOCO2, CPNE1, GPR18, KCNH4, CFAP46, INSR, EPHA7, KBTBD3
Column: 42003_2019_290_MOESM15_ESM.xlsx-1e-5_geneprioritization-Ensembl_gene_ID
Caption: the 14 “top” SNPs from Supplementary Data 5, and then a larger set of **13**  Supplementary Data 13

Genes (321): AADAC, NCOA4, SOX6, ERP29, GPSM1, MADD, RGS12, ARHGEF4, IFNAR1, SAMD8, STAG1, MOGAT2, ATP5MC1, PPP4R3B, TMCO5A, FBXL13, GIP, KLF15, MEF2C, RSBN1, ACTR10, ZNRF3, CDC123, ENTHD1, MBNL1, GEM, NAPEPLD, CSTPP1, TTLL6, JAZF1, PSMA3, TM9SF4, DGKB, TNRC6B, PTPRD, PRR5L, RREB1, KAT2A, MC4R, CHRM3, LRRC2, HIVEP2, KBTBD4, GPR18, AGBL2, HCFC2, TMEM184A, MINAR1, SLC35G2, NDUFS3, TTLL5, MTNR1B, C8orf48, PRKD1, MAGI3, FAM185A, GPC5, GPN1, GLRX5, TEX29, LPA, FURIN, PLPP3, RPGRIP1L, COL16A1, MTCH2, NFS1, MKRN1, PLG, KIF11, SEMA5A, ROMO1, SLC30A8, MAD1L1, CERS4, PHTF1, KIF3B, LRP4, SPINK5, ADH1B, TMBIM4, DLG2, STAT3, SNF8, AFG1L, HSPB9, PIK3R6, SPINK13, TMEM116, C1QTNF4, TRAFD1, PNPT1, RAB1A, ZFP64, CNTN4, MAML3, NDUFAF6, SALL3, USH2A, EPHA5, SLC39A13, HSPA12A, METTL15, TGFB2, SPI1, CCND2, CNTNAP5, RBM12, STAT5A, ADAM30, TSPAN9, CEP68, SLC71A2, NAA25, PTPMT1, ASCC3, DHX58, ANKRD7, ZNF831, CBX7, CREG2, KCNH4, SPTLC3, LRRC4C, FBP1, ARFGAP2, OSTM1, C11orf58, PTGFR, DNAJC2, TMEM18, HIBADH, CFAP46, ATXN2, NFIA, PITPNM3, RANBP3L, TCF7L2, PACSIN3, MYOM2, CUX2, HS3ST4, NCK1, TMEM87B, PSMC3, SUCNR1, GRAP2, SPDL1, CCNE2, CPNE1, ZNF200, RBM39, CNBD2, ARMC10, ALDH2, AFF3, CCDC117, TP53INP1, PRMT6, TGFB3, SACK1F, FBP2, PDE4B, TMTC1, RAPSN, CDKN2B, IFT43, ATIC, PNLIPRP1, OR1F1, HSCB, PARG, SLC38A11, ARID4A, KCTD3, DPYD, INTS8, MAD2L1, FNBP4, ERCC4, HCRT, ARV1, HHEX, PADI1, CELSR2, MAP7D1, CHEK2, STK40, LRRC17, EPB41L1, HELZ, IL20RB, HNF1A, AHR, ARPP21, POFUT1, CDKAL1, MYBPC3, TXNRD1, UTRN, KCNK2, PHETA1, SUGT1, PHF20, NR2E1, TFAP2D, NUP160, TFAP2B, GHDC, PRRC2C, HECTD4, CALCOCO2, NR1H3, TRIB2, CARD9, TAS2R16, ASXL1, CELF1, TMPRSS3, BRAP, KCNS3, ZNF521, S1PR1, SPINK6, RAB5C, ACP2, OASL, CHAT, NOL4L, KCNV1, BCL2, OR51E1, ARMH4, LINGO2, MARCKS, TTC28, RAB15, EVA1B, CALM3, ACAD10, DOCK2, AMOTL1, PTPRJ, FES, MIER3, SYT14, CHL1, MSMB, CAPZB, DUOX1, LPL, PHACTR1, CFAP36, OGDHL, TAX1BP1, PLEKHA7, PCSK9, ADCY5, MIB2, CD4, UNC5C, PNLIPRP2, C10orf53, THRAP3, PIK3C3, DMRTA1, MMP17, CKAP5, ADGRB2, VOPP1, EYS, STMN3, INSR, TMEM132E, PI16, AOPEP, PLAGL2, MAP3K1, UBE2Z, SH2B3, TBC1D8, FNDC3B, PTPN22, CCDC90B, MNMIP1, SNX3, HMG20A, UBAC2, C12orf43, ZMIZ1, STAT5B, NOTCH2, TMPO, CNOT11, KBTBD3, ACVR2A, PMPCB, TAOK1, IDE, UBE3C, PPARGC1B, ZC3H4, ABL1, TIMM23, SLC13A1, ST6GALNAC1, DMTN, GPR183, NEGR1, SETD9, PCCB, DDB2, OTUD7B, WFS1, ANKS1B, RNF149, MAPKAPK5, SCAND1, KAT6B, EPHA7, NFYB
Column: 42003_2019_290_MOESM15_ESM.xlsx-1e-5_geneprioritization-Gene_symbol
Caption: the 14 “top” SNPs from Supplementary Data 5, and then a larger set of **13**  Supplementary Data 13

Genes (13): HLA-DQB1, CDK10, STRADB, PPIL3, HLA-DQB2, HLA-DRB5, DBNDD1, HLA-DQA1, HLA-DQA2, CASP8, MGAT4B, HLA-DRB1, FLACC1
Column: 42003_2019_290_MOESM16_ESM.xlsx-B-Gene
Caption: at strongly (r2 < 0.8) linked SNPs. The results are summarized in Supplementary Data **14**  Supplementary Data 14

Paper: PMC6353874
